Paper: PMC5689612
Gene lists read by software from the paper's tables and supplementary files (Rummagene). Names were converted to human gene symbols, whatever the organism studied; row order is not kept.

Column: oncotarget-08-85326.nxml--Upregulated_genes
Caption: As shown in Table **1**  The top ten upregulated and downregulated genes in adjacent and tumor tissuesadjacentPRB4NSD1SYCP1PDE4DIPKIAA1383DUSP19hsa-mir-28ATF1EEA1SYCP2Downregulated genesEPHA5SERF1BPCDHB9CDKN2AEFNB2IL9Rhsa-mir-1302-9LOC100129138FOXD4L4STX19
Genes (17): ATF1 CDKN2A DUSP19 EEA1 EFNB2 EPHA5 FOXD4L4 IL9R MAP10 NSD1 PCDHB9 PDE4DIP PRB4 SERF1B STX19 SYCP1 SYCP2
